Gene lists read by software from the paper's tables and supplementary files (Rummagene). Names were converted to human gene symbols, whatever the organism studied; row order is not kept.

Genes (10): SESN2, GLS2, TAS1R1, TAS1R3, TAS1R2, NPY, CARTPT, GLS, SLC38A2, BCKDK
Column: Table_1.DOCX-0-Unnamed_0
Caption: Supplementary Table **S1**  Click here for additional data file

Paper: PMC6121200
